Paper: PMC5260078
Source: Rummagene, which extracts columns of genes from supplementary tables. Genes are given as human symbols even where the study used another organism, and not in the table's order.

Column: 12918_2016_Article_354.nxml--Gene
Caption: constructed an undirected graph with the PPI data from STRING. Each pair of selected 2**4**  Top aging markers with their betweennesses in the PPI networkTP53HSP90AA1SRCSTAT3BMP2AKT1CD8AEP300HSPA4IL6
Genes (10): AKT1 BMP2 CD8A EP300 HSP90AA1 HSPA4 IL6 SRC STAT3 TP53
